Paper: PMC11829947
Gene lists read by software from the paper's tables and supplementary files (Rummagene). Names were converted to human gene symbols, whatever the organism studied; row order is not kept.

Column: 41598_2025_Article_89333.nxml-Table_1-Primers
Genes (9): ATG5, CASP1, CD8A, ENTPD1, IL10, IL17RA, MYD88, PRF1, TNF

Column: 41598_2025_89333_MOESM1_ESM.xlsx-Sheet_1-Only_ICDRGs
Genes (20): BAX, CALR, CASP8, CD4, CXCR3, EIF2AK3, FOXP3, HMGB1, HSP90AA1, IFNA1, IFNB1, IFNG, IL17A, IL1B, IL6, LY96, NLRP3, P2RX7, PDIA3, PIK3CA

Column: 41598_2025_89333_MOESM1_ESM.xlsx-Sheet_1-ICDRGs_AND_DEGs
Genes (14): ATG5, CASP1, CD8A, CD8B, ENTPD1, IFNGR1, IL10, IL17RA, IL1R1, MYD88, NT5E, PRF1, TLR4, TNF

Column: 41598_2025_89333_MOESM2_ESM.xlsx-Sheet_1-LASSO_AND_SVM-RFE
Genes (11): ATG5, CASP1, CD8A, ENTPD1, IL10, IL17RA, IL1R1, MYD88, NT5E, PRF1, TNF
